Paper: PMC6692082
Source: Rummagene, which extracts columns of genes from supplementary tables. Genes are given as human symbols even where the study used another organism, and not in the table's order.

Column: v1.xml-Table_1-Gene_Symbol; v1.xml-Table_2-Protein_Gene_Symbol
Genes (25): CD63 ACTG1 CAV1 SLC16A1 VEZT AQP1 ABCB1 CLDN5 CTNNA1 CDH5 MPDZ FLNA CLDN4 SLC19A2 CALD1 PCDH1 TJP1 LIN7A ZYX ESAM CDH6 GJA1 MYO10 CD44 SLC1A1
